Paper: PMC4771175 (part 21 of 21)
Source: Rummagene, which extracts columns of genes from supplementary tables. Genes are given as human symbols even where the study used another organism, and not in the table's order.

Column: pcbi.1004765.s016.xlsx-A_Reactome_gene_lists-Unnamed_1225
Genes (5): OR10AG1, PIK3C2A, TAX1BP1, TRIO, ZNF675

Column: pcbi.1004765.s016.xlsx-A_Reactome_gene_lists-Unnamed_1226
Genes (5): OR10C1, PIK3C2B, TBK1, TRPC3, ZNF676

Column: pcbi.1004765.s016.xlsx-A_Reactome_gene_lists-Unnamed_1227
Genes (5): ELOC, OR10D3, PIK3C2G, TRPC6, ZNF677

Column: pcbi.1004765.s016.xlsx-A_Reactome_gene_lists-Unnamed_1229
Genes (5): OR10G2, PIK3CA, TCIRG1, TSHB, ZNF679

Column: pcbi.1004765.s016.xlsx-A_Reactome_gene_lists-Unnamed_1230
Genes (5): OR10G3, PIK3CB, TRA, TSHR, ZNF680

Column: pcbi.1004765.s016.xlsx-A_Reactome_gene_lists-Unnamed_1231
Genes (5): OR10G4, PIK3CD, TRB, UBA52, ZNF681

Column: pcbi.1004765.s016.xlsx-A_Reactome_gene_lists-Unnamed_1232
Genes (5): OR10G6, PIK3CG, TEC, UBB, ZNF682

Column: pcbi.1004765.s016.xlsx-A_Reactome_gene_lists-Unnamed_1233
Genes (5): OR10G7, PIK3R1, TEK, UBC, ZNF684

Column: pcbi.1004765.s016.xlsx-A_Reactome_gene_lists-Unnamed_1234
Genes (5): OR10G8, PIK3R2, THEM4, UTS2, ZNF688

Column: pcbi.1004765.s016.xlsx-A_Reactome_gene_lists-Unnamed_1235
Genes (5): OR10G9, PIK3R3, TICAM1, UTS2B, ZNF689

Column: pcbi.1004765.s016.xlsx-A_Reactome_gene_lists-Unnamed_1236
Genes (5): OR10H1, PIK3R4, TICAM2, UTS2R, ZNF691

Column: pcbi.1004765.s016.xlsx-A_Reactome_gene_lists-Unnamed_1237
Genes (5): OR10H2, PIK3R5, TIRAP, VAV1, ZNF692

Column: pcbi.1004765.s016.xlsx-A_Reactome_gene_lists-Unnamed_1238
Genes (5): OR10H3, PIK3R6, TLN1, VAV2, ZNF696

Column: pcbi.1004765.s016.xlsx-A_Reactome_gene_lists-Unnamed_1239
Genes (5): OR10H4, PIKFYVE, TLR1, VAV3, ZNF697

Column: pcbi.1004765.s016.xlsx-A_Reactome_gene_lists-Unnamed_1240
Genes (5): OR10H5, PIP4K2A, TLR10, VCL, ZNF699

Column: pcbi.1004765.s016.xlsx-A_Reactome_gene_lists-Unnamed_1241
Genes (5): OR10J1, PIP4K2B, TLR2, VIP, ZNF70

Column: pcbi.1004765.s016.xlsx-A_Reactome_gene_lists-Unnamed_1243
Genes (5): OR10J4, PIP5K1B, TLR4, VIPR2, ZNF701

Column: pcbi.1004765.s016.xlsx-A_Reactome_gene_lists-Unnamed_1246
Genes (5): OR10K1, PISD, TLR7, WNT1, ZNF704

Column: pcbi.1004765.s016.xlsx-A_Reactome_gene_lists-Unnamed_1247
Genes (5): OR10K2, PITPNB, TLR8, WNT10A, ZNF705A

Column: pcbi.1004765.s016.xlsx-A_Reactome_gene_lists-Unnamed_1248
Genes (5): OR10P1, PKLR, TLR9, WNT10B, ZNF705D

Column: pcbi.1004765.s016.xlsx-A_Reactome_gene_lists-Unnamed_1251
Genes (5): OR10S1, PLA2G12A, TNFAIP3, WNT2, ZNF705G

Column: pcbi.1004765.s016.xlsx-A_Reactome_gene_lists-Unnamed_1252
Genes (5): OR10T2, PLAAT3, TNFRSF11A, WNT2B, ZNF706

Column: pcbi.1004765.s016.xlsx-A_Reactome_gene_lists-Unnamed_1253
Genes (5): OR10V1, PLA2G1B, TNFRSF11B, WNT3, ZNF707

Column: pcbi.1004765.s016.xlsx-A_Reactome_gene_lists-Unnamed_1254
Genes (5): OR10W1, PLA2G2A, TNFRSF12A, WNT3A, ZNF708

Column: pcbi.1004765.s016.xlsx-A_Reactome_gene_lists-Unnamed_1255
Genes (5): OR10X1, PLA2G2D, TNFRSF13B, WNT4, ZNF709

Column: pcbi.1004765.s016.xlsx-A_Reactome_gene_lists-Unnamed_1256
Genes (5): OR10Z1, PLA2G2E, TNFRSF13C, WNT5A, ZNF71

Column: pcbi.1004765.s016.xlsx-A_Reactome_gene_lists-Unnamed_1257
Genes (5): OR11A1, PLA2G2F, TNFRSF14, WNT6, ZNF710

Column: pcbi.1004765.s016.xlsx-A_Reactome_gene_lists-Unnamed_1258
Genes (5): OR11G2, PLA2G3, TNFRSF17, WNT7A, ZNF711

Column: pcbi.1004765.s016.xlsx-A_Reactome_gene_lists-Unnamed_1259
Genes (5): OR11H1, PLA2G4A, TNFRSF18, WNT7B, ZNF713

Column: pcbi.1004765.s016.xlsx-A_Reactome_gene_lists-Unnamed_1260
Genes (5): OR11H2, PLA2G4B, TNFRSF1A, WNT8A, ZNF714

Column: pcbi.1004765.s016.xlsx-A_Reactome_gene_lists-Unnamed_1261
Genes (5): OR11H4, PLA2G4C, TNFRSF1B, WNT8B, ZNF716

Column: pcbi.1004765.s016.xlsx-A_Reactome_gene_lists-Unnamed_1262
Genes (5): OR11H6, PLA2G4D, TNFRSF25, WNT9A, ZNF717

Column: pcbi.1004765.s016.xlsx-A_Reactome_gene_lists-Unnamed_1263
Genes (5): OR11H7, PLA2G4E, TNFRSF4, WNT9B, ZNF718

Column: pcbi.1004765.s016.xlsx-A_Reactome_gene_lists-Unnamed_1264
Genes (5): KRABD5, OR11L1, PLA2G4F, TNFRSF6B, XCL1

Column: pcbi.1004765.s016.xlsx-A_Reactome_gene_lists-Unnamed_1265
Genes (5): OR12D2, PLA2G5, TNFSF11, XCL2, ZNF721

Column: pcbi.1004765.s016.xlsx-A_Reactome_gene_lists-Unnamed_1266
Genes (5): OR12D3, PLA2G6, TNFSF12, XCR1, ZNF724

Column: pcbi.1004765.s016.xlsx-A_Reactome_gene_lists-Unnamed_1267
Genes (5): OR13A1, PLB1, TNFSF13, XK, ZNF726

Column: pcbi.1004765.s017.xlsx-Unique_genes-GENE_SYMBOL
Caption: this study. The complete list of these genes including all paralogs is provided in **S8 Table**  167 unique genes.187 antibodies in this study target proteins that correspond to a total of 167 unique genes taking into account the multiple isoforms of proteins (i.e. multiple paralogs for the genes).(XLSX)  Click here for additional data file
Genes (167): ACACA, ACACB, ACVRL1, AKT1, AKT1S1, AKT2, AKT3, ANXA1, ANXA7, AR, ARAF, ARID1A, ASNS, ATM, BAD, BAK1, BAP1, BAX, BCL2, BCL2L1, BCL2L11, BECN1, BID, BIRC2, BRAF, BRCA2, CASP7, CAV1, CCNB1, CCND1, CCNE1, CCNE2, CDH1, CDH2, CDH3, CDK1, CDKN1A, CDKN1B, CHEK1, CHEK2, CLDN7, COL6A1, COL6A2, COL6A3, COL6A5, CTNNB1, DIRAS3, DVL3, EEF2, EEF2K, EGFR, EIF4E, EIF4EBP1, EIF4G1, EIF4G2, EIF4G3, ERBB2, ERBB3, ERRFI1, ESR1, ETS1, FASN, FN1, FOXM1, FOXO3, G6PD, GAB2, GAPDH, GATA3, GSK3A, GSK3B, HSPA1A, IGFBP2, INPP4B, IRS1, ITGA2, JUN, KDR, KIT, LCK, MAP2K1, MAPK1, MAPK14, MAPK3, MAPK8, MAPK9, MET, MRE11, MS4A1, MTOR, MYC, MYH11, MYH9, NDRG1, NF2, NFKB1, NOTCH1, NRAS, NRG1, PARK7, PCNA, PDCD4, PDK1, PEA15, PECAM1, PGR, PIK3CA, PIK3R1, PRDX1, PREX1, PRKAA1, PRKCA, PRKCB, PRKCD, PTEN, PXN, RAB11A, RAB25, RAD50, RAD51, RAF1, RB1, RBM15, RICTOR, RPS6, RPS6KA1, RPS6KB1, RPTOR, SCD, SERPINE1, SHC1, SMAD1, SMAD3, SMAD4, SQSTM1, SRC, SRSF1, STAT3, STAT5A, STK11, STMN1, SYK, TFRC, TGM2, TIGAR, TP53, TP53BP1, TSC1, TSC2, TUBA1A, TUBA1B, TUBA1C, TUBA3C, TUBA3D, TUBA3E, TUBA4A, TUBA8, VHL, WWTR1, XBP1, XRCC1, XRCC5, YAP1, YBX1, YWHAB, YWHAE, YWHAZ
